Paper: PMC3039341
Source: Rummagene, which extracts columns of genes from supplementary tables. Genes are given as human symbols even where the study used another organism, and not in the table's order.

Column: supp_M110.165415_jbc.M110.165415-1.xls-proteinGroups-ENSEMBL
Caption: Supplemental Data
Genes (1323): EIF4G3, PRKCSH, SLC39A14, HNRNPA2B1, NUP205, ARCN1, CLASP2, YBX1, LONP1, GDI2, TBX22, RPL24, JAGN1, FLG2, TFRC, LCP1, OAT, CERS2, CBL, NUP160, TIMM44, YWHAH, NSUN5, VIRMA, RSAD1, VAV1, HNRNPU, MRPS35, SLC43A3, MAGOHB, WDR36, RBBP6, JUP, RPL4, FTSJ3, BUB3, CRYBG1, SCD, RPS24, DSG1, HNRNPDL, LTF, HDHD5, NDUFS8, GLOD4, THOC5, CDK2AP1, TMED2, AGO2, DIAPH1, PIK3R1, CDK13, JAK1, DDX56, CHD2, PPIH, POLR2H, XPO1, RUVBL1, EIF3M, EMC2, DNAJA1, PPP1CB, EIF4A2, CD3D, ERAP1, CYB5R3, UTP20, NUDT21, SDAD1, SFXN1, CCT6A, ALYREF, SMCHD1, MYO1G, MRPL1, OCIAD2, CPSF4, COPA, ACLY, EMD, ZW10, DHX33, PC, REEP6, EEF1E1, BCAP31, RPL8, DHX37, VDAC3, RPS5, RAPGEF1, POLR1C, PDCD11, COX11, ALDOA, DUT, CPSF2, HINT2, PRKCQ, MATR3, RFC1, ADAR, PMPCA, HERC2, CKAP5, PFN1, PHB1, ABHD10, DDX50, WDR75, TUFM, SIGMAR1, RPS12, UQCRFS1, PRXL2A, EXOSC2, TASOR, PURB, SPTBN1, UTP15, FDFT1, AHCTF1, MCM3, HSD17B12, PTK7, CNOT1, POLDIP3, VAV3, PTRH2, NCKAP1L, BCAS2, PANX1, G3BP2, YKT6, SHMT2, FAM20B, GRSF1, YWHAQ, DDRGK1, ATP6V0D1, FUS, YWHAE, PGRMC1, MRPL48, YWHAG, AIFM1, STOML2, ALDH16A1, SLC25A1, TLN1, GGH, CCDC47, RAN, YME1L1, PRKRA, CRK, CSDE1, RET, SF1, PNPT1, STT3B, S100A9, CIART, MYH10, CTCF, MBD3, ZMPSTE24, KHDRBS1, GPI, ALDH5A1, SAFB2, SCCPDH, USE1, GIT1, B2M, VKORC1L1, SLFN5, SLC25A32, EZR, RFTN1, MICU1, TMPO, RSL1D1, HSD17B4, NOLC1, BPTF, DDX23, CPT2, CCDC90B, HSPA5, PIGT, LCP2, ALG1, NUP155, TRA2B, CPSF3, KRT80, XRN2, NIP7, ARHGAP11A, DIABLO, G3BP1, NUP214, PRDX2, CD2AP, GARS1, TMCO1, RPL27, SWAP70, RBFA, PSAP, RBM15, LMNB1, SNX16, SDR39U1, RAB21, DDX5, BID, AP2A2, CBFB, NSA2, TRIM25, RANBP2, FLG, RAP2B, LDAH, TOP2B, RPS13, KTN1, PCLO, PLRG1, NUCLEOLIN, TOPAZ1, CISD2, MMP24OS, DHX36, KRT6A, CLTA, TBP, SLC4A2, RRP9, PATJ, GTF3C4, ARHGDIB, ATP5PB, RPL18A, TADA2B, PIGG, ACAA1, RPLP0, UTP14A, DHRS4, PTPN1, STXBP3, FLOT2, SH2D1A, CFL1, DDX31, POLR2B, ETFA, TRMT1L, MRRF, SYNCRIP, PLEC, RBM39, TMEM68, HSPA9, PELP1, TMX2, PRPF31, MTCH2, RPL22, UBASH3B, VAMP7, CD3G, THEMIS, CENPB, ERLIN1, RPL28, SF3B3, PRPF40A, NSMCE3, ZC3HAV1, IGF2R, TOMM40, FLAD1, EMC3, ANXA1, FUCA1, CCDC88B, KRT10, IFI16, KRTCAP2, PSMA7, CAPZA2, GSTM3, TUT7, INF2, DNAJB11, ICAM2, LSM8, GNPAT, NSDHL, MRPL28, HNRNPH3, AHSA1, HPRT1, CYB5B, SNRPD1, MRTO4, EPDR1, INTS11, CNP, UQCC1, VAPA, PHB2, RAB7A, ARHGEF6, PSME1, POR, VRK1, CUTA, EP400, SRSF3, TCOF1, SNRNP70, HSPA8, RPL12, HP1BP3, CALU, TIAL1, CEBPZ, MRPS31, CAP1, ACOX1, DOCK7, EFTUD2, NOP58, SRP68, CACYBP, SMU1, SRCAP, RP2, MOGS, CNNM3, S100A7, MKI67, PPA2, ATP6V0A2, TIA1, FAAH2, MMS19, TFAM, MRPL10, ITGA4, ATP5F1C, PIGS, DKC1, RAB5C, ATP12A, ATP5F1A, LIG3, PDHB, EIF2S1, HNRNPH2, SLC25A5, CD5, SOAT1, SERPINB12, GRWD1, H1-5, NOL9, CHADL, PKP1, NDUFS6, KDELR1, CHMP4B, EIF4G2, QARS1, MTCH1, LARP4, SLC25A19, SLTM, HADH, PRDX1, PUF60, RRAGA, SRRM2, ILF3, ESYT1, SYPL1, NOP53, NOP2, SRSF9, CTPS1, TPR, BCLAF1, MYO1D, EIF4A3, SLC25A10, MPDU1, UTRN, LSS, PSMB2, DDX54, MRPL40, GATAD2B, HYOU1, HEATR1, KPNB1, AFG3L2, EIF4G1, CCT3, DNAJA2, NUP85, IGF2BP2, DCAF7, PLS1, RPS15A, U2AF2, SREK1, RHPN2, RCL1, NOC4L, NCLN, ARL8B, WDR82, PPP1CC, RPL23, U2SURP, FKBP11, ME2, SLC12A2, RPS2, FHDC1, RPA1, TOLLIP, OSTC, LARS1, ATAD3B, SUCLG1, DSP, PLP2, TMEM126A, COPB2, ARHGEF2, SLC27A2, OCIAD1, GIMAP1, PLCG1, RAC1, RRP12, HNRNPL, TMED10, CNOT9, KRT79, RDH11, SFXN4, ATP5PD, HNRNPF, NDUFS5, PTPRC, HNRNPC, GLIPR2, P4HB, DECR1, URB1, SUCLA2, RPS3A, WDR74, NOP56, CLTB, PRDX4, RPL32, RPS15, TIMM13, UTP4, DAD1, FH, ANKRD17, ACSL3, PSME2, NARS2, PTGES2, CDIPT, PDIA6, SIT1, CLPTM1L, NCSTN, MRPL11, HNRNPA0, SNRPA1, TARBP1, HRNR, MYL6, HSP90AA1, EIF3L, LMNB2, HMOX2, RBM17, ISG20, NAT10, SACM1L, RPL3, INCENP, ALB, FBL, ASCC3, CLINT1, ACAD9, HDAC2, TBL3, WDR12, TRRAP, KARS1, SLC25A3, VIM, ILF2, PIGU, UFL1, ALDH3A2, SPOUT1, DDX1, RPL34, ALDH18A1, RPS25, SLC3A2, FMR1, PTCD3, RTN3, MAGEB1, PUM3, EXOSC10, GAR1, RPS6, VPS13C, SPTA1, PBRM1, PGRMC2, GAPDH, PPP1R12A, HNRNPR, MCM7, RAB18, HSPE1, SLC4A7, RAP2C, UBTF, LAMTOR1, STUB1, ETFB, BCS1L, MOV10, HNRNPD, MTDH, RRP1B, MGA, LUC7L3, TCP1, RTN4, MRPL38, CKAP2, SUPT16H, FAM120C, COX5A, PSPC1, ATAD1, PDK3, EDC4, ACTL6A, RPS3, RPS9, ZNF287, EBNA1BP2, TMED9, PYCR1, EXOSC5, SDHB, RPN1, TMEM33, RAVER1, FAF2, ARAP1, ARF6, CDC5L, DIMT1, THOC7, MRPL47, RPS10, DOLPP1, ATP13A1, LMNA, TECR, AIMP1, ARHGAP15, GNL3L, MLEC, POLRMT, CHP1, TRIP12, PAM16, CAPZA1, CCT2, CLK3, HMGA1, SLC25A4, PPIB, CANX, MZB1, PRPF8, COPB1, POLR2A, GOLGB1, TFB1M, RFC3, YWHAZ, NUP98, SLC1A5, SMARCA5, GSTP1, SPC24, THOC6, RPL36, SMARCA1, IST1, TRIM28, PSME3, SPEN, PCNA, RAP2A, DHRS7B, PPAN, TMED3, KHSRP, FAM120A, SCRIB, BCO1, KIDINS220, CALML5, CCT8, DDX24, CCT7, STT3A, SSR4, VAT1, INTS9, ZFYVE27, HNRNPA3, SLC25A40, CLPX, RPL35, FIS1, KRT2, PPT1, TRMT112, IPO5, ARPC3, TENT2, AK2, KRT78, RPL18, PDSS1, TMOD3, MRPS9, IK, SRSF7, IARS2, LIG1, AARS2, EIF3A, HADHB, ATP1B3, RPL37A, ECHS1, KRT9, ARPC2, DDB1, GLS, CLPTM1, THY1, COPZ1, VPS18, CYCS, SLIRP, GTPBP4, VCP, PTDSS1, ALCAM, C17orf75, RHOT2, CRNKL1, DOCK2, SLC25A11, SMC4, OXCT1, NOC2L, RETSAT, MRPL19, HNRNPM, OSBPL8, GTF3C3, RACK1, DNAJC13, CCAR2, RPLP1, PICALM, SKP1, SSR1, PCBP2, PSMA2, DNAJA3, THRAP3, SND1, STAU1, SRP14, EMC8, TTLL3, NDUFA10, NUP107, C8orf82, MAGOH, ERO1A, GLG1, FMNL1, DDX51, RPL5, PPP1CA, IGF2BP3, HNRNPUL1, TMEM109, APMAP, WDR43, NCBP1, RBM28, EPB41L2, RPL30, SNRPA, MYCBP2, RPL23A, SFPQ, PSIP1, SRSF1, CPT1A, PPP1R9B, MGST3, PSMC4, SNRNP200, SLC7A5, SMPD4, HSD17B10, MDH2, RAP1A, NDUFB10, KDM1A, COMT, GRB2, H2BC12, ERH, RBBP4, FAHD1, NUMA1, BZW2, RPS11, NUP88, ELOVL5, GNB2, FKBP8, ADAM10, MRPS24, SLC25A24, COXFA4, CD47, MACF1, ACTBL2, SATB1, DHX15, PSMD1, SON, ARL6IP5, S100A14, IDH2, POLR1B, ZRANB2, RPL27A, SNAP23, TPP1, BSG, UNC5B, MPC2, FERMT3, CCNL1, SRP72, KPRP, MPHOSPH6, ATP6V1D, DDX39A, IVD, PIGK, CLTC, AP1G1, CD3E, PWWP2B, MSN, ACAT1, PTPRCAP, RRS1, LAMP1, INA, WDR3, CCAR1, DBN1, STK11IP, NIFK, DERL1, SCPEP1, MMAA, SGPL1, RPS20, KRT14, ACKR4, DLST, RNF214, PCBP1, RPL29, ACTN4, SF3B4, SERPINH1, SNRPE, USP7, NDC1, RDH13, RFC5, DRAP1, ARFRP1, SF3B1, ELMO1, PRDX3, PEAK1, MRPL24, ELOVL1, PNO1, CAPZB, DDX10, TRMT61A, UQCRC1, RALY, SCP2, MED17, BMS1, STRAP, HSP90B1, GNB1, MYO1B, CAPRIN1, ABCC1, KDSR, SYMPK, SRRT, MRPS2, ABAT, CLPP, AP3D1, MTHFD1L, ATP6V1A, HSD17B11, PABPN1, MPRIP, UBE2J1, RBM25, RANBP6, DDX47, ZAP70, MPZL1, CBX3, MRPS27, ARID1A, C1QBP, CAT, SNRNP40, ERBIN, ATP1A1, DDX27, LPCAT1, TOMM70, ATP5F1B, SCFD1, HNRNPH1, ETHE1, RNF40, THOC2, SH3KBP1, TIMM50, SNRPB2, NUP93, DCD, GART, CD40LG, HDAC1, CD59, ATAD3C, FXR2, SSBP1, IGF2BP1, PPP2R1A, HNRNPAB, UPF1, THNSL1, TMX1, ZNF326, EIF3B, AKAP8, NPM3, SF3B6, POLR2I, PFDN5, FYN, RPS19, H1-3, POLR2E, ITGB1, SLC27A4, CNOT7, PRKACB, ATL3, SELPLG, XAB2, TOP1, GOT2, SLC25A6, TOMM20, TSNAX, SEC11C, RAB14, MACROH2A1, HACD3, HACL2, RRP1, TSFM, UBAP2L, TUSC3, FXR1, DOCK4, RTRAF, RCC1, CTSD, MYBBP1A, SSRP1, ALG5, UPF2, CAPNS1, FANCI, HNRNPK, NDUFV1, DST, ZC3H18, CDC73, SSR3, PGK1, PKM, LAMTOR3, UBE2J2, ECH1, NOL6, RHOG, FUBP1, PABPC4, CORO1A, PDIA4, CPSF6, MRPL49, RPP30, EPHX1, EPB41, XRCC5, AFG2B, NAF1, BCL11B, FLNA, SCAMP3, HEXB, RPLP2, LDHB, PRORP, SEC11A, SNRPD3, P3H1, CHERP, POLR2C, ANXA11, GLRX5, ACSF3, SYNE2, TARDBP, KRT16, RAE1, HIGD1A, DYNC1H1, RPL38, SRPK1, DARS1, SAP18, ICAM3, RIMS1, SLC19A1, IARS1, CS, PIP4K2A, CCDC81, COIL, PRRC2C, ACADVL, DDX17, AFG2A, RAI1, HAX1, BUD31, UQCRC2, ABCD3, BAG5, LRRC10, UBASH3A, TIMMDC1, MARS1, EIF3E, IMMT, PES1, GNAI2, MYH9, PRKAR2A, VAPB, SMARCA4, IQGAP1, RNF213, MTHFD2, GRAP2, MDN1, FUBP3, CALR, XPNPEP3, CNOT11, CASP14, H2AC21, ATP5MG, PKMYT1, TRA2A, STX12, HEXA, ELAVL1, NUCB2, SMC1A, IGSF8, TBL2, HSDL1, SLC38A2, CDC42, TICRR, ATP2A3, IDH3B, NDUFS3, SNRNP35, SAFB, LEMD3, LAMP2, UGGT1, PTBP2, GRPEL1, PSMB5, AGPS, PTBP1, LSM5, DDX21, SNU13, MTREX, SPCS2, BRI3BP, EPRS1, NAP1L1, CDK5RAP3, RASAL3, YWHAB, SCARB2, AAAS, SNRPD2, AP2A1, RPS14, CPSF7, CELF1, CPSF1, STRBP, MARCKSL1, LCK, RAB8B, GFM2, CBLB, WDR18, BAZ1B, SELENOI, NRP2, MYDGF, NUP210, ACADSB, NPC2, ANAPC7, CSK, LIMA1, NPTN, CHTOP, RAB8A, DSC1, RPL6, LPXN, EIF4A1, DDX18, ATP5F1D, PLCB3, ATP5PF, RARS1, DLD, CSTA, MCU, PDCD6IP, CLCN7, DSG2, MFN1, GFM1, MYADM, FLNB, SLC16A1, ATL2, PHGDH, BYSL, NUP188, RFC4, SF3A1, ERP44, EPS15L1, SPN, DNAJC5, CD247, TMED1, RAB4B, C2CD2L, TOP2A, NIPBL, NDUFS2, SRPRA, BAG2, RAB15, SLC1A4, ATP2A2, NDUFAF4, MYO1C, RBM3, NUP62, CSE1L, ERP29, DPM1, ACTN1, NXF1, HADHA, MTFR2, CORO1C, API5, AGK, GNL3, TRAP1, CSNK2A2, NAPA, PRKAR1A, NUP133, ACIN1, NDUFA12, CIRBP, POLDIP2, PSMF1, GNAS, STXBP2, SLC2A1, TMED5, SRPRB, EEF2, MAGT1, TRABD, ACTG1, LAS1L, NDEL1, LMO7, PNN, SEC61B, CENPV, MRPL44, CXCR4, ATP1A3, RPGRIP1L, RPL35A, EPS15, EIF3F, FAU, SF3B2, MRPL21, RPS4X, LBR, SART1, BAZ1A, ESYT2, RPS16, NPM1, SUN2, STAT1, CHID1, CSTF3, DHCR7, SURF4, ITK, LRPPRC, POLR2D, NSF, ATP6V1E1, EMC1, NDUFS1, RCN2, FRG1, NOP9, LRRC59, IDH3A, RPN2, TOR1A, SPTAN1, RPL15, DHX9, AP2B1, KRT5, DHCR24, PRPF6, CYC1, PRDX5, SEC61A1, ERLIN2, AP2M1, PRPF19, MAIP1, NUP35, RPL13, TMED4, DEF6, RPF2, TSLIG3A, YLPM1, WDR33, HSPD1, DAP3, EIF3C, SLC7A1, LGMN, RAB35, CBX1, DDX49, INTS4, VDAC1, IMP3, OGDH, RPS8, CYP51A1, LEMD2, TMX3, CELF2, SF3A3, FASN, CENPF, DDX6, SLC25A29, RPL21, FOXRED2, CRYZ, ACTR3, APOB, PTPN23, OSTF1, PDIA3, KAT7, OSBPL1A, NDFIP1, LDHA, IPO7, DHX30, HNRNPUL2, RPS23, RFC2, GNAI3, PARP1, RPL11, RLIG1, PMPCB, XRCC6, GANAB, CHD1, MRPS22, PYCR2, NONO, NOL11, DCAKD, RUVBL2, EXOSC4, GNAQ, CYRIB, COX4I1, ANXA6, DHRSX, USP39, PSMB7, BLOC1S5, CAD, NGDN, KRT1, PIP, TOMM22, RAB10, RIF1, DCXR, ASTN2, RPL31, RANGAP1
